Gene lists read by software from the paper's tables and supplementary files (Rummagene). Names were converted to human gene symbols, whatever the organism studied; row order is not kept.

Genes (9): SPN, CSF1R, CD8A, PTPRC, CX3CR1, CD86, CD44, CCR2, SELL
Column: fimmu-12-720733.nxml--Antibody
Caption: using flowjo software. Detailed information of antibodies used in the study is listed in **Table 1**  List of antibodies used for FACSCD8CD11bCD45CD62LCD86CD115CCR2CX3CR1F4/80Ki67CD44CD43Annexin V/7AAD kit

Paper: PMC8415420
